Gene lists read by software from the paper's tables and supplementary files (Rummagene). Names were converted to human gene symbols, whatever the organism studied; row order is not kept.

Genes (17): ENO2, ENO3, GAPDH, GPI, HK1, HK2, HK3, KIFC1, LDHA, LDHB, LDHC, PFKL, PFKM, PKM, SLC2A1, SLC2A4, SRSF3
Column: JCMM-30-e71373-s002.docx-0-Gene_name

Paper: PMC13590926
